Paper: PMC10289378
Source: Rummagene, which extracts columns of genes from supplementary tables. Genes are given as human symbols even where the study used another organism, and not in the table's order.

Column: pgen.1010797.s012.xlsx-80_ORF1p_interactors_vs_human-GeneID_human
Caption: Of these, 36 are homologs of human proteins reported previously as putative ORF1p interactors (**S5 Table**)  Comparison of L1 ORF1p interactors identified in this study (mouse proteins) with previously published human datasets; related to Fig 4.(XLSX)  Click here for additional data file
Genes (80): ACSBG1, ALB, CAPRIN1, CNOT10, CNOT11, CNOT2, CNOT3, CNOT6L, CNOT7, CNOT9, CPSF1, DDX17, DDX5, DDX6, DERPC, DHX30, DYNLL1, DYNLL2, ELAVL1, ELAVL2, FAM120A, FMR1, FXR1, FXR2, G3BP2, GPHN, GRAMD1A, GRAMD1B, GRAMD2B, HNRNPF, HNRNPH1, HNRNPM, HSBP1, HSPA2, HSPA5, IGF2BP1, IGF2BP3, KIAA1217, LARP1, LUZP1, MAP1B, MATR3, MOV10, MYL6, MYL6B, PABPC1, PCBP2, PPP3CA, PPP3R1, PRKRA, PRRC2C, PURA, RPL10A, RPL12, RPL13, RPL13A, RPL18, RPL19, RPL24, RPL32, RPL35, RPL7, RPL8, RPLP0, RPLP1, RPLP2, RPS27A, RPS8, RPS9, RTCB, SH3GLB1, SNX16, SSB, TARBP2, TUBA1B, UBAP2L, UPF1, YBX1, YBX2, YBX3
